Paper: PMC10901339
Gene lists read by software from the paper's tables and supplementary files (Rummagene). Names were converted to human gene symbols, whatever the organism studied; row order is not kept.

Column: pgen.1011158.s012.xlsx-DNArepairCoExpression-source_name
Genes (19): RAD52, MSH3, MSH2, RAD51, FAN1, MSH5, REV1, MLH3, MSH4, RAD17, RAD50, MLH1, MRE11, MMS19, MSH6, PMS2, SHPRH, RAD18, ATRX
